Paper: PMC11396913
Source: Rummagene, which extracts columns of genes from supplementary tables. Genes are given as human symbols even where the study used another organism, and not in the table's order.

Column: nutrients-16-02902.nxml-Table_1-Selenoprotein
Genes (5): GPX1, SELENOI, GPX4, SELENOS, SELENOP
